Source: Rummagene, which extracts columns of genes from supplementary tables. Genes are given as human symbols even where the study used another organism, and not in the table's order.

Genes (35): RIF1, CA10, NTRK1, MAD2L1BP, NDUFV1, TOR3A, NUP50, S100A16, OXCT1, LMNA, EGFR, PPP1CA, TOR1AIP1, TOR1B, SEPTIN9, TOR1A, NIT2, KLHL15, AIFM1, UBC, PSMB9, MDM2, CANX, LRRK2, VIM, TERF2, ATM, HNRNPM, ELAVL1, CCDC8, PTCH1, TOR2A, HPDL, TERF2IP, PPP1CC
Column: membranes-06-00008.nxml--Gene
Caption: Having curated information retrieved from the online databases, all the experimentally tested interactions (**Table 1**)  LAP1 interactors obtained from online databases after validating curated interactions via consulting respective publications1CAIFM1ATMAtp1b4Q9R193CA10CANXCCDC8EGFRELAVL1 *HNRNPMHPDLKLHL15LMNAP02545Homo sapiensLmnb1LMP2LRRK2Mad2l1MAD2L1BPMDM2NDUFV1NIT2NTRK1NUP50OXCT1PPP1CATwo-hybridPPP1CCPTCH1RIF1SCARNA22 **S100A16SEPT9TatTERF2TERF2IPTOR1AReconstituted Complex[16,52]Affinity Capture-MSTOR1AIP1TOR1BTOR2ATOR3AUBCVIM

Paper: PMC4812414
